Paper: PMC11040454
Source: Rummagene, which extracts columns of genes from supplementary tables. Genes are given as human symbols even where the study used another organism, and not in the table's order.

Column: v319.xml-Table_1-Candidate_Gene_s
Genes (46): ACTL9, AFF1, ATF6B, CARD11, CARD14, CD200R1, CSF2RB, DIPK2A, DMRTA1, DOK2, DSC1, EFHC1, EGR2, EHMT1, ETS1, FLG, GLB1, GPSM3, HLA-B, HLA-DPB1, HLA-DQA1, IKZF3, IL13, IL6R, ITGB8, LCE3A, NLRP10, OVOL1, PCDH9, PPP2R3C, PRR5L, PUS10, RTEL1, SERPINB7, SLC9A4, SPRR3, STAT3, STAT6, TESPA1, TNFSF4, TNXB, TRIB1, XIRP2, ZBTB10, ZNF365, ZNF652
